Paper: PMC8309435
Source: Rummagene, which extracts columns of genes from supplementary tables. Genes are given as human symbols even where the study used another organism, and not in the table's order.

Column: Supp_Data.docx-0-Characteristic
Caption: of patients in both groups having injuries at the C5 level on each side (**Supplementary Table S1**)  Supplemental data
Genes (6): C2 C3 C4A C5 C6 C7
